Source: Rummagene, which extracts columns of genes from supplementary tables. Genes are given as human symbols even where the study used another organism, and not in the table's order.

Genes (385): ADD3, SELENBP1, ADGRG1, ERBB2, KAT2B, MXI1, PRODH, CD38, ZRSR2, P3H1, TAX1BP3, ADORA2B, SDS, GJA1, NME3, SDC4, SEMA3B, MYBPC1, ANKZF1, DHRS3, ELOVL5, ACOX1, TIMP1, RPL17, S100A12, SEMA4C, H1-2, ACSL5, RHOBTB3, TMBIM1, NTRK2, MPST, RALGDS, ROM1, YBX3, GRAMD2B, TNRC6B, NPAS3, GNA12, PLIN2, CDKAL1, MT2A, AMT, TIMP3, DYNLT1, HTRA1, CEBPD, PLSCR4, KBTBD11, PLPP3, HADHB, TMEM176A, EFCAB6, DENND2B, EMP1, TMPRSS5, SUPT20H, AHNAK, RGCC, CST3, ABCA1, TNFSF12, SLC27A3, DIO2, CDKN1A, SLC2A1, THNSL2, TFEB, SLC1A4, PPDPF, SLC22A5, NHERF1, IST1, SEMA4A, CRISPLD2, TYK2, ELK1, NFKBIA, ATP1A2, ZNF107, IFITM3, CRYL1, ZNF451, TRAF4, TBL1X, CYP11A1, MID1, CHI3L1, SF3B2, BCAT2, PALLD, YTHDF1, MKNK1, TMT1A, DAG1, TUBB2B, GNG5, EBLN2, ALDH4A1, OSBPL11, SGK1, PAX6, HAPLN2, PLXNB2, ZC3H7B, PDK4, ZCCHC14, TJAP1, KCNN3, SPN, TRAF3IP2, RREB1, ZNF16, DDX11, H2AX, EMX2, DDR1, BCL6, SLC16A1, PRKX, S100A9, ZNF516, FTH1, SEPTIN5, COL4A2, ENTREP1, TGFB3, MLC1, ANP32B, POU2F1, MT1G, RBL2, MT1F, PHF2, RASL11B, KMT2A, CAPN2, FBXW4, SMTN, SEC31A, DHCR7, PDZD2, RHCG, SLCO4A1, SPTAN1, GSTM2, PBXIP1, LDB3, SH2B2, RHBDF1, F3, DDIT4, CDK5RAP3, PIR, TECPR2, MT1E, PPFIA1, IL11RA, S100A8, RBCK1, TNFRSF1A, STOM, TST, IL33, ZNF34, MBOAT2, CTDSPL, PPP1R3C, SLC48A1, TAB1, TNFRSF25, TULP3, ARID5A, KIF13A, SIN3B, WFS1, LGALS3, CIT, CALCOCO2, ARPC4-TTLL3, OFD1, SLC14A1, AGAP5, SLC6A8, TXNIP, JUP, PTTG1IP, AQP4, SERPINA3, HIF3A, FGF2, IL4R, NQO1, WASF2, USB1, PATZ1, PARP16, UNG, AFF1, SCMH1, SREBF1, ADIPOR2, TNS2, SFPQ, NFASC, AGT, SSH3, SMARCD2, CC2D1A, AXL, FERMT2, DDX24, PIGA, ERAP2, SMG6, ZHX2, RAB31, MAOB, ALMS1, CP, ZFP36L1, ITPKC, CCNL2, HEPH, HILPDA, TPCN1, LRRC1, VWF, SIDT2, MXD4, GAB2, AP1G2, CDKN1C, ITPKB, PAAF1, GFPT2, C4A, PYGB, SCGB1D2, ROBO3, IGSF9B, ZNF395, IL17RB, CBFB, SEMA6A, ECHDC2, PLXNB1, STAP2, SLC25A37, RYR3, TTC22, IGFBP3, HNRNPUL1, BCL2, TIPARP, CRYBG3, PLAAT4, ATRIP, MACF1, CPNE3, TMEM94, EML3, TAGLN, LRIG1, EDN1, SUN2, GNG12, ABCB9, LMOD1, RPS6KA2, CSRP1, CPT2, PIEZO1, DAPP1, DIAPH2, XPC, KLHL21, PAIP2B, C2CD2, SOX9, TP53BP2, DGKG, MAPK3, EIF3K, AASS, SH3BP4, HIP1R, RABL6, FOXP3, ALDH1L1, PER1, CHST3, FKBP5, RASL12, EPHX1, MSRB1, SF3A2, IGF2BP2, HSPB1, MAML1, MT1X, MYO10, LIPE, PLIN3, HNRNPH3, FNBP1, DAPK2, TMEM176B, IL22RA1, PTH1R, FSTL1, TTYH1, IL1R1, MT1H, TOB2, TNP2, NUP214, DRC11, NTSR2, CES3, ITGB4, CLK2, NDRG1, S100A6, GFAP, BEST1, FGR, RAMP1, FAM107A, RASSF4, ANGPTL4, APOE, ZBTB16, LRP10, MT1HL1, EFHD1, PXDC1, ETNPPL, GRIN2C, PPAT, MAOA, CHKA, IFITM1, POGK, S100A1, BAG3, TUG1, VPS13D, PABPC3, ZNF189, SLC25A38, AQP1, ITGA7, GTF3C1, PARD3, NOTCH2, TGM2, GADD45B, IL33R, PSRC1, CHERP, RPL36, ATP1B2, DGKD, SLC1A3, CHSY1, RAD54L2, KDM2A, VGLL4, APOLD1, AHCYL1, GRAMD1C, MT1M, ITPR2, ZNF14, MAN2C1, N4BP2L2, SLC2A4RG, PCTP, BACE2, ZBTB20, ZNF266, RAPGEF3, IFITM2, OSMR
Column: pgen.1004173.s003.xls-SCZ-UPREGULATED
Caption: **Table S1**  Differentially Expressed Genes (DEGs) in Alzheimer's disease (AD), Parkinson's disease (PD), Schizophrenia (SCZ), Lung Cancer (LC), Prostate Cancer (PC), Colorectal Cancer (CRC), Asthma, HIV, Malaria, Muscular Dystrophy and Sarcoidosis. Gene expression meta-analyses were undertaken in each disease independently, and significant differentially expressed genes (DEGs) were selected as those displaying a FDR corrected p-value (q-value)<0.05.(XLS)  Click here for additional data file

Genes (1097): SLC9D1, UTP18, A2M, UCK2, RACGAP1, GUF1, CCND1, GAPVD1, RANBP9, WDR73, AAGAB, SCG3, SNRNP27, FAM13B, ALK, ANKRD55, NDC1, VIP, PPP4R4, AMIGO2, HAPLN1, MSRA, DUSP4, MEAF6, GCFC2, NPTX2, PPIH, IMMT, SCARB2, COX6C, GRK5, OGN, ASH2L, TTPAL, SMYD2, LAMTOR5, TCP1, COL15A1, PJA1, RCAN2, MRPL58, SEMA3G, FGL2, COX8A, PIGH, COPS3, RFC3, WARS2, GNB5, SKP1, PPP1R11, MAGI1, SUMO3, DCTN3, IFIT1, FEN1, PRSS16, OSTM1, SNRPD1, B4GALT6, HABP4, CAV1, OAZ2, TBC1D4, TWIST1, COG8, FBXO3, LBX2, FAR2, ACTR10, CAB39L, YKT6, NAA50, UQCRB, GDI2, PDCD10, KPNA4, UBA5, FOXJ3, PPP1R2B, OSGIN2, UXS1, BECN1, STAM2, CYP2E1, SCN1B, AKR1A1, PSAP, DYNLT3, MRPL12, PPID, NOLC1, DGKI, EGR4, COL6A2, ENOPH1, SLC3A1, CAND1, M6PR, FH, SNU13, PQBP1, API5, PSMD8, ALOX5AP, NUP93, SLC39A7, SKAP2, SOCS5, PENK, FARSA, RAB1A, SEC22B, MAPK1, HS2ST1, KAT5, ZNF318, RASGRP3, ARL4C, PDCD2, SAMSN1, EPB41L3, TOPBP1, MAPK9, YWHAZ, JCAD, RELN, EIF2B3, MRPL11, DNAJB6, STEAP1, POLR3K, DCTD, DNAJB4, TLK1, NUDT4B, SEC61A2, LYRM4, TMOD2, FDPS, ATP5PF, PLS3, CRADD, FIG4, LXN, IMP3, GEMIN6, FRY, SNX10, CAB39, NDNF, PCMT1, RPA2, KPNA1, PPP3R1, PERP, DEK, ATP5MC3, SLC38A2, THTPA, MSH3, OLR1, PMAIP1, SPOCK3, RPA3, SPA17, DNM1L, PRNP, TBCE, ATF2, ARPC1A, NNAT, YIPF1, ZP3, TUSC2, DHX15, DDX3X, ST3GAL6, SKIC8, HSPA4L, ZNF557, MRPS30, STXBP5L, CYP26A1, MYO5A, FHIT, EXTL2, TMEM14A, STX3, SLC2A3, TUBGCP5, ARMCX3, SPATA2L, RMND5A, KLK5, SPAG1, PLCL2, NECTIN3, NDUFB3, DPY19L1, YAF2, JPT1, CRH, CENPN, IFIT2, FDX1, KIFAP3, LIG4, PAK1, ASAP2, NR4A3, KIF3C, NUS1, SDHB, GABARAPL1, VDAC3, NDUFV1, TIMM17A, DUSP6, MAP2K4, EFR3A, DDX46, MAFB, EMC3, ST8SIA4, TUSC3, CARS1, UEVLD, IFI44L, MRPS22, RSAD2, NUDT15, YIPF5, EGFL6, WSB2, SLC12A2, PIGB, SLC25A3, TMEM177, RPP40, AP1S1, MFSD6, COQ2, MAF, PLA2G4A, LDHB, GLS, NIT2, GGH, TAF9, FJX1, PIAS2, SYNDIG1, SNX3, CLIC2, ERP29, RPP14, PSMD7, AP4S1, TDRD7, SEPHS1, MOAP1, CRYGS, COXFA4, NUDT21, BBS7, HPGDS, NDUFA9, ADRA1D, GTF2H1, PGK1, PSMC3, ATP5MG, STOML2, MBOAT7, CTSC, KCNJ8, DEPDC5, TIMM8B, NDUFS2, CANX, IFT25, PPP1CA, CGREF1, LYSET, SNF8, BRCC3, UBE2B, RALB, HSPA5, HACD3, LAPTM4B, GLRX2, RARRES1, TCP11L1, FLOT1, CGGBP1, RPRD1A, NDUFB11, TYW2, TFB2M, TADA2A, LDHA, MEF2A, HSP90AB1, NDUFAF4, CDC50A, FASTKD5, SIKE1, ZFAND1, PPP1R17, SNX24, B3GALT2, TCEAL1, ABCF1, MIPEP, PSMB5, NDRG3, OSBP, SLC2A14, POPDC3, MAGED2, PTPN4, MFF, MTCH2, CHCHD3, RND3, SAR1A, DUSP2, LGALS1, DUSP14, CHGB, ARC, STK24, DLGAP1, KBTBD2, FLT3, MOB4, LPAR6, IRAK1, SSR1, MINDY3, PAH, FLAD1, IFIH1, GABARAPL2, UBE2D1, GYG1, BAG2, CNTN6, SAE1, RAB23, GMDS, APOO, LAMB3, ATP5F1A, SENP6, DUSP5, KCNK2, COX7A2, PTGS1, AMIGO3, NUDT9, WNT5A, CCDC91, ARHGEF12, GNAQ, FOS, EDN3, ARL1, RAB22A, CHST2, LRRC17, MFSD1, TRIB2, VAMP4, BEX3, IGF2, ALAS1, HSPA8, KIF5A, PEX6, PSMA1, MAGOH, ACAT2, MPDU1, PROM1, RAB7A, TTC19, MRPL15, APLP2, METTL13, RCBTB2, LSM4, POMP, GPR65, SH3BGRL, KLHDC2, ANKRD26, FAIM, BHLHE40, GAD2, PRKAR1A, PPL, TPM3, GRIK1, GMPR2, ACYP2, CUEDC2, STIP1, C3AR1, NOVA1, RBM12, NEUROD6, CXCL12, MRPL16, RIC8B, LIG3, MRPL46, RGS4, SRR, CDK14, GHITM, TM9SF2, AGMAT, NFYC, F8, NR1H3, MRPL33, CDS1, SC5D, POLR2K, NMU, ATP6V1C1, DLK2, NSG1, B3GNT2, ABCF2, GNAI1, UROD, LUM, PPA2, NHP2, RTN4, SMS, NOS1, CNIH3, GLMN, HEMK2, IMP4, DSTN, TMEM183A, CERK, COPA, LGALS8, CPSF6, ABCG2, SLC25A15, PAM, SMPDL3A, ISCA1, RARB, TMEM50B, STN1, TIMM10B, TARS1, HBQ1, HEXIM1, SLC18A2, SAMM50, GIMAP6, DOK5, INSIG1, HTRA2, SLC25A5, SIRAL2, GLT8D2, VAMP1, MRPS7, PHLDA2, THSD7A, RCHY1, CLCN4, TMEM45A, ESRRG, GFPT1, SNRNP25, ECD, MYL12B, RASGRF1, ZNF593, RAB15, SCAMP1, CORO1A, KCNJ3, RBM19, CTSL, HACD1, PDSS2, ZNF135, RET, SMARCA2, CA2, FBLN5, REEP5, RBM23, SYT11, CPD, ZWINT, GRSF1, AIFM1, TPP2, TSNAX, FHL2, SRRD, ADCY7, SUMO1, PAFAH1B1, TOMM70, CYRIA, KCNK1, ARFGEF1, SDF2, ZNHIT3, HSD11B1, TUBA1B, ELP5, DRD1, SPOCK2, BLVRA, ASPN, HERPUD1, MXD1, IGFBP6, PIK3R3, DDX28, ALG13, CRHBP, ATP5MC1, DCK, EVI2B, RNASEH2B, RNGTT, RAD51C, TRIM32, CISD1, PSME3, PDGFD, NDUFB6, METAP1, CHMP1B, MRPL35, BYSL, PEDS1-UBE2V1, TOR1A, CDC25B, KCTD9, GPR85, SNX2, PRMT5, NME5, BLNK, BID, NFU1, SMC2, TXNDC9, EPHA3, MMADHC, MRPS15, SULF1, SEMA3E, MRPL18, VTI1B, RAP1GDS1, TIMM10, CACNA2D1, PPCS, PIH1D1, SPRY4, SRSF2, CCT4, TAC3, PCP4, WDR37, IGF1, EEF1E1, BRAF, RSL24D1, MAP3K13, FRZB, DUSP1, CCDC25, GOSR2, JTB, PSMG1, STX16, TM6SF1, RAB4A, EIF5, AUH, RTCA, CLTC, EGR1, PSMA2, UBE2N, QPCTL, INTS13, GTF2B, PLPBP, CXCR4, TESC, PRPS1, RPS20, CRK, URI1, CEBPG, PLXDC1, MRPL42, IARS1, NDUFAF1, FZD3, CCL3, SST, PHF14, NOP10, GNS, MLH1, ARPC5L, CDC42, ABI2, RPP25, ST8SIA3, SIK1, KYAT3, GPRASP3, ENSA, TM9SF3, ODF2, ARHGEF9, MGAT4A, ITIH5, MTMR2, ADSL, ETV1, KCNK3, STK39, PSMB6, RNF19B, ATXN10, COCH, SLC25A46, GOT1, GNB1, TAC1, HIPK1, PNOC, RFK, MLYCD, SCN8A, RAB35, TASP1, LAMTOR3, UTP25, CYTH2, SLC39A6, APEH, WARS1, UBE2K, CUTA, PANX1, DPP3, COX6A1, NSA2, HSPA13, ARL3, RFX5, TRPV2, AKAP12, PGRMC2, TRAF3, CA10, BEAN1, CCNA1, FAM120A, AP1S2, BLMH, GPKOW, RNF14, LYRM2, ABHD6, DKK2, MCHR1, VN1R1, INCENP, DCTPP1, TMEM126B, FARS2, RWDD1, SNAPC5, EMCN, STS, MXRA7, PPA1, NDUFAF5, SLC29A1, SEPTIN7, ZSCAN31, KCNS3, ATP5F1C, IDH3A, NDUFB2, MOSPD1, ARHGEF2, NME2, DENR, NOP16, CCT5, LCP2, MREG, DCAF17, HINT1, MDH2, SOS1, G3BP2, RAB11A, MED28, PTPRR, UFSP2, COX5A, SLC30A5, SLC25A11, KCTD20, COL6A3, ASS1, MRPL4, PFKM, NDUFA8, ATP6V1A, BMAL2, SMAP1, MCOLN1, NEU1, ACSL6, TRPC3, MRPS28, GAS2, GMFB, DCTN5, ACVR1, SMU1, PIN4, SPIDR, DEDD, LAGE3, MRTO4, UTP11, ST8SIA1, B4GALNT1, ARPP19, CKS1B, MPC2, VBP1, NR4A2, SNIP1, DDX1, ATP5F1E, ANKRD34C, PIP4K2B, PLS1, MRPL13, MRPL22, IDI1, UQCRQ, NNT, MGST3, STAM, CELF1, BCAT1, BMAL1, TMED3, ATP2B2, AVEN, PLCB4, BCAS2, ELP3, CUL4B, FAM110B, MET, CCT2, TP53I3, DDRGK1, NELL1, SLTM, MRPL48, RBX1, NDUFS4, PRKAG2, DLAT, NUDT3, TNFSF10, NAPG, SYNJ1, SNX17, EPM2A, APPBP2, PCSK1, SUCLA2, ADSS2, MED21, ASB13, KIFBP, CEP63, SIAH2, LARP6, IRGQ, HEATR3, RABL2B, COMMD8, RERGL, CYP1B1, FLII, CREBL2, KCNV1, TLR7, CDC73, COMMD10, RARS1, DSP, ZNF407, ZNF576, MRPL23, SLC35B1, MRPS33, PSME3IP1, MCTS1, TBL1XR1, CDC27, DUSP12, ISCU, WTAP, PEX5, ADAMTS5, ING2, YEATS4, SCRN3, GTF2H5, CCDC68, COPS6, GSR, CMPK1, SMPX, SERINC1, B3GALNT1, PDCD6, MTO1, TMEM70, P2RY13, ARL4D, PLEK, MECR, SCLY, SRD5A3, PDIA6, PDE1A, PRPF18, TAF12, MTIF2, COPS8, ST6GAL1, SLC25A4, CREB3, UST, SLC24A3, OXR1, PITPNA, GLIPR1, ERO1A, NPY, H2AZ1, PSMA4, PIGP, C1GALT1C1, MAN1A1, NDUFC2-KCTD14, GABRG2, BPNT2, KIF21B, ABCB1, NRBF2, UBFD1, COBLL1, SYNCRIP, SRD5A1, NDUFB5, ZNF33B, SMYD3, COX7B, TFCP2, USO1, CTPS1, HOMER1, ZMPSTE24, CLSTN2, SPAG7, DYNC1LI1, ISLR, BAD, SSX2IP, TMF1, TRIM23, EMC9, MAP2, CAPZA2, OPTN, ARIH1, NDUFA6, EBNA1BP2, NR3C1, SRSF9, POP4, NCBP1, PTGES3, TRAPPC3, PRPSAP1, NECAB3, TEX30, WASHC5, RAB6A, UQCC1, VAMP7, IARS2, NDUFA1, UBB, C1QBP, TSN, PSMD1, ITM2A, FKBP4, ATP8A2, NETO2, SCG2, STEAP1B, TXN, CDV3, MAGEF1, PRDM10, KLF4, RNMT, TOLLIP, ATG5, CCNB1, HSBP1, IVNS1ABP, TMED2, RNFT2, CDC40, SOCS6, NMD3, UBE2A, DNAJA1, ZNF329, PSMA7, KCNC4, ZBTB35, CEMIP, SLCO1A2, AKR1C1, KCNMA1, B9D1, TIMM23B, MAD2L1BP, RABIF, PELO, ARF4, LEPROTL1, HMGCS1, KRT5, RANGAP1, SPIN2B, PTS, CTNNA2, CHMP5, DLD, BAG4, CDC123, CCDC22, ERCC1, SCN11A, TGFBR2, HSPA9, ADGRG6, USPL1, GLRX3, RABGGTB, DUSP3, PRKCD, ACOT7, COPS4, ATP1B3, NGLY1, TMEM208, CDADC1, CYB5R4, COX7C, GAD1, EIF2B2, GRIA4, GRPEL1, BCLAF1, KLF10, DIRAS3, VDAC1, CYB5A, TUBGCP4, ANXA1, KIF2A, ATP6V0B, HIVEP1, ATP6AP2, ZNF45, GGCT, OAZ1, ADO, NRXN3, CAPRIN1, DEF8, NDUFS3, BAG1, POLE3, TYRP1, SLC33A1, FGF12, ARG2, COPS5, NDUFAB1, UBE2D2, GLCE, CYP26B1, HECA, ARPC2, PVALB, CITED2, ECM2, SOX4, PDK3, TCHH, PEPD, PCDHB6, NOL7, PSMA3, INSIG2, MED6, CHMP3, RPS6KA3, PPP3CB, SUPT4H1, DMAC2L, CMAS, DCUN1D4, FIBP, SLC25A14, MKKS, TOMM22, HSPD1, CD53, GLRX, ATP5PB, IDH3B, ZMAT4, RGS1, MRM2, ITIH2, UCHL5, ACLY, ATP5F1B, MAT2B, GREM1, MYO1B, TIMM23, ALDH1A3, CX3CR1, BDNF, VAV3, PINK1, RRAGB, DHRS7B, GCH1, KIAA1549L, OAT, TSPAN3, IFT57, PRP4K, GOLT1B, FABP3, DGKB, ARHGAP26, LANCL1
Column: pgen.1004173.s003.xls-SCZ-DOWNREGULATED

Genes (1520): AGAP5, KRT10, PICK1, PAX6, KRI1, GSDMB, SULT1B1, KIF13A, LPP, LY6G5C, MCM7, ITK, IGF2BP2, CEMIP2, SESN1, CYP4B1, RIN3, EMCN, CYSLTR2, RESF1, SLC3A2, CD34, MYO1C, TTC38, EPOR, UBXN1, RBM10, TMED5, HLA-G, RBBP6, FLT1, DMPK, ZNF669, PTGER1, CDK2AP2, CSNK2A2, PRPF39, C2CD2, PPM1D, CFH, POP5, LUC7L2, PKN1, RAD52, TCF3, SGPL1, MT1HL1, BSDC1, BRPF1, CBS, SSH3, IL17RA, ZNF32, CNOT2, CSNK1E, TNFSF14, LGR5, ICE2, RBBP5, IST1, SNRNP70, JRK, CA2, PLEKHM1, PLEKHF2, HSPA6, SERPINA1, PPP2R1B, POGLUT1, PABPC3, ZNF292, POLR2F, TMEM45A, SMAD7, KANSL1L, RPA4, CDON, ITGB1, C1QA, RACGAP1, IL27RA, CALCOCO2, TGM2, MYH9, PTGES3, KDM3A, TMCC2, MBD3, RNASEH2A, SIVA1, RGCC, PCDHA2, GALNS, SRRM2, SHC1, DNAJB2, CMTM6, UTP6, MTMR11, ZNF695, AOAH, XPC, RGS19, SERHL2, RAP1A, GRN, MXI1, TGFB3, CLIC5, ZNF606, P2RX7, CRTC3, ZBTB14, RASGRF1, GDPD3, SCAMP2, CREB3L2, CDA, ADH1B, STARD3, RNASE3, PRR11, PLCB3, TOB2, KHNYN, BRD1, RALY, SSNA1, FLNC, TNIP2, RBM47, PTBP1, TCOF1, CASP4, CASP7, ACACB, AHSA1, IL11RA, ADAMTS1, FBL, CDKN1C, TNFRSF14, REEP4, TMC6, ADAMTSL4, DUSP7, SUMO2, UNC45A, TXLNA, CASP1, DOK1, IFNG, CXCR1, AMOTL2, RNF144A, TIE1, CTDSPL, ZNF500, EFNA1, TRIP4, DNM2, ERN2, KANSL2, KLF12, FAM171A1, MYO1E, LRP10, SIAH2, CTSK, LRP4, PAQR4, LAT2, SLC44A1, RNASET2, VCAN, GOLGA1, CHST3, LRP2BP, HBP1, FRAS1, SYNJ2, VEZF1, PHF21A, DHX34, CETN1, WDR48, SMC4, MT1M, SRSF1, ABCC6, TMEM140, TPD52L1, SP1, KIR3DL1, PPP6R3, PHC2, SP140L, CAT, PKNOX1, MIA2, FURIN, TRIM26, ISG20, CLDN15, EIF1, MT1G, RBM38, PAN2, DHFR, HIGD1B, FTSJ3, HELLS, RELA, HMG20B, CPOX, ABCD4, PIM1, STX2, USP3, POLR1B, FGR, SRP19, VPS37B, ZNF274, HDGF, TSC22D4, RHBDF2, PHLDA3, ARAP3, FCHO1, FMO5, FAM111A, MFSD12, ZCWPW1, NUPR1, NCOA6, SHMT1, SH3PXD2A, LDLRAP1, MED13, TGFBR3, LEF1, FCGR2B, SPRY2, SURF1, KLHL21, TAOK1, ARID5A, SLC12A3, ZHX3, DNAJC1, TSPAN9, BST2, CALD1, ITPK1, AXIN1, MID1, TAF1C, TTC23, ZNF24, ZIC3, MUS81, TSPO, MICALL2, TASOR, CAD, CDK5RAP2, RAI14, STX10, TPST2, DLC1, VNN2, BLM, IER3, SLC5A3, TPSAB1, CPT1B, AKAP10, TLR2, BACE2, PACS2, KDM7A, CHSY1, SPINK1, STAG1, USP21, PIGA, EEIG1, LMOD1, OR7C1, HNRNPL, ANKRD40, S100A8, H2BC17, SMURF2, CXXC1, AHCTF1, RRP1B, IL33R, HK3, TMBIM4, CEP135, RBL1, INF2, PLK1, DOCK1, MAN2A1, SLC6A12, ABHD6, SAC3D1, EIF2D, CD177, PTPN9, PODXL, E2F4, CRYAB, CPED1, ABCA6, TSC22D3, MIIP, PNMT, SCCPDH, NOL11, SLC14A1, RHOD, ZNF225, SNRNP35, HTATIP2, YY1AP1, LHFPL2, FBXL7, PTPN2, PRRG4, SPMAP2, RPS6KA1, THRA, RING1, PPP1R13L, GART, CYP39A1, B3GAT1, SLC26A6, EFNA4, PIAS4, MYO1D, CRY1, SWAP70, SULT1A4, JADE3, DONSON, ZSCAN9, ARID3A, ZNF395, NFIC, ZDHHC11, HSPA1A, IL10RA, SOX30, KIF1C, FZD7, PDK4, RACK1, ZNF253, PDGFRB, HIVEP3, TMEM165, RPS5, CCT3, GUSB, JTB, DENND4B, H4C1, RUNX3, WNK1, RUFY1, IQGAP1, MAN2B1, PCDH9, WDR33, RARRES2, CLDN4, USPL1, TBC1D2B, YY1, STARD13, CHRNG, INPPL1, SLC12A9, PHACTR4, IL15RA, PCID2, STK38, SASH1, PIP4K2A, ERG, CHIT1, RBM28, STC2, FOXO3, JADE2, TIPARP, MT2A, DTWD1, SOX10, SIPA1, CSPG4, TBC1D1, GMEB1, KAT2B, ZNF74, CASP3, STAG2, ITGA5, SUN2, RASSF7, CDK18, KMT2A, AFTPH, PHF10, TF, CBFA2T2, NCAPD3, DHRS4, ZNF14, ICOS, TRAF2, CD163L1, KHDRBS3, DDAH2, SENP3, EIF2S2, MMRN1, SERTAD2, HPX, SEC24C, DLG5, DFFB, SPOCK1, UAP1L1, CLK4, ZNF76, NCK2, PIEZO2, P3H1, TNS1, NFKBIA, ID3, TBC1D9B, ZNF282, DUSP5, NFIL3, B3GALT5, SLC31A2, GOLGA4, CTDSP2, HIC2, CLIP2, TMPRSS5, PLEKHG3, SPN, SNAP23, ZNF672, IFRD1, NINJ1, CALHM2, HAUS2, ARL2, S100A12, PPP2R3B, PLOD1, PUS1, BMP4, GABRE, ANP32B, TNFRSF10D, ACP5, ABCA2, CAPN2, ZNF235, WWC3, ZBTB5, SPP1, NGFR, MTRF1L, SETD1A, DUS1L, BAHCC1, RETN, THRB, MED12, GNG11, EPHA2, ARPC1B, AP1G2, ARL17A, SELENBP1, CD101, RGS12, UCP3, RPS17, ZNF444, MID1IP1, RPL31, DAZ1, FBXO42, PLEKHB1, RIN2, ZNF551, ADORA3, FYCO1, TRIM38, SMO, MACF1, IRF3, FGFR1, ZRSR2, PLPP2, OR1F1, PGF, MON1B, CHI3L1, SART1, SLC4A2, SFI1, SIRT4, TROAP, VWA1, C5AR1, ARHGEF2, BCAT2, NIBAN1, IL1R1, RHD, BAZ2B, DOCK6, LTBP2, SLC29A3, LAMA5, BANP, PHLDB1, GNA11, H2BC5, PRR14, CCNA2, IFITM3, SNRPA, PPFIBP2, FHL3, SGK1, DGKG, COL5A3, COL9A1, CXCR4, TUBD1, KLF9, CTCF, MT1H, CASC3, IRF4, ZNF710, OSGIN1, ZNF783, DDX23, TAF4, PHF1, BRD3, TRIM5, TFCP2L1, AAR2, HERPUD1, KCNE4, SETD5, MZF1, CCPG1, IFRD2, RIT1, PEX6, SPEN, RNF130, CLP1, POLA2, KTN1, H2BC12, EIF4EBP1, GTF2H3, LCAT, PLAAT3, ZC3H14, MLXIP, ENGASE, PABPN1, MMP3, CPSF1, LILRB3, ACSL1, COLGALT1, PCK1, GALK2, CYP2C9, RPL24, AZGP1, CALCRL, H2BC9, ATG13, NPTX2, TASOR2, LMAN2L, PRPF3, ZNF384, ZNF768, MSL3, POLR2H, CEP85, CLK2, SMTN, COL16A1, VSIG4, PPM1G, GFPT2, CYP27A1, CYP3A4, SECISBP2, MGAM, KCNJ8, NPL, IL17RB, DDB2, ATAD2B, PTDSS2, TEX13B, RBM14, PAPSS2, ISYNA1, XPO1, RFNG, LSM14A, TMEM109, DCP1A, DESI2, DUSP6, CARHSP1, NR0B1, NEDD9, NPFF, NBEAL2, PURA, MTF1, TOP1, DTYMK, GNG5, CPSF7, TAF12, REPIN1, ANGEL1, SCARB1, PTPRK, RBM26, AKR1C3, NPHP4, SIRAL2, CALML4, NDE1, MKNK2, NEK9, ZNF324, CDC42SE1, MAP4K4, ENTR1, BCOR, ANGPTL4, NSD2, IRF1, FOSL2, NUP188, RBM48, ZNF652, IRF7, ARAP2, CD207, ZBTB40, RELN, NOTCH1, RAF1, GNRH1, WDR5B, CYP3A7, NFASC, MAP3K11, EPB42, NPC1L1, IFITM1, FHOD1, CERS4, SLC6A8, PGPEP1, MAP3K3, LHX6, KRTAP2-4, SFTPB, MGAT1, ZXDC, RAD54L, CRYBG2, SRSF7, NYNRIN, INTS3, DNAJB6, STX6, TFEB, GIMAP4, ZNF35, ANKRD49, DAPP1, CCNB2, INTS9, PLCL1, TNS2, SIRT1, NCOA1, SLC6A6, SERPINB13, SLCO3A1, SLC7A9, CD22, DNAH3, KDSR, TBX3, METTL17, NOL8, TULP2, KIAA0930, SPSB3, LAMP2, CNGB3, XPNPEP3, PDE4C, HSPB1, ZC3H11A, SLC68A1, NEMP1, NHEJ1, ERN1, REXO4, BCORL1, TAF5, DUT, ZNF160, POGK, CTNNAL1, BCAS1, TAS2R13, CEP152, RHOBTB1, RNPEPL1, PLXND1, SPR, NAA16, CASZ1, LILRA5, HSPB2, ANKRD10, NEO1, CATSPERQ, RAPGEF5, RASSF1, OR2B2, RGL2, TGIF1, MRPL34, EWSR1, H4C8, NFATC3, ACIN1, RPL28, TRPS1, ZNF692, EXO1, SMARCD2, TCF7, PPP1CC, OR7A5, SLC38A2, DOHH, ACTL6A, LYVE1, S100A9, BMI1, PLA2G10, NASP, SLC9B2, EEF1D, CP, PHGDH, NPC1, PLXNB2, NAALADL1, MAF, GMPPA, CLDN5, IGFBP5, MUTYH, ABHD4, BCL2, SLC2A5, SLC7A7, CCL16, ZNF281, TSSC4, PIK3CG, ZC3H7B, PLIN3, DNA2, STK3, HYAL2, TPD52L2, HIF3A, PER1, FAM50A, SETD3, DGKD, CFHR2, THG1L, H2AC6, MANBA, CDKN1A, FRMD4A, CDK2, CST8, FBXO46, ZHX2, THEMIS2, GTPBP6, RAB9A, WRAP73, TRIM52, IGFBP3, TMEM120B, SNTB2, NCOR1, LRRFIP2, PSRC1, CALR, RAPGEF3, POU2F1, SLC27A3, KEAP1, SLTM, CYTH1, UIMC1, JUP, N4BP1, WASF2, HMGN3, DNAI2, PAXIP1, STARD7, NXF1, CRYBG3, PHLPP1, STAB1, ANXA13, UBE2G2, TTI2, DMWD, GREM1, TRIP10, FSTL3, SRSF4, ZNF34, BCL2L11, HPN, CCDC9, DYRK4, ADA, ZNF83, S100A11, MRAS, TJAP1, SRPK3, CERS2, CHURC1-FNTB, RCC1, PPBP, SS18L2, TINAGL1, ZNF227, COG2, MORC3, ZNF562, NES, TRIM62, DNAJA1, DMBT1, PLGLB2, NUP210, HNRNPF, ABL1, FZD9, ICAM4, HMBS, NECAP2, BIN3, PLIN2, MCF2L, FTCD, NCAM1, P3H2, SLC25A37, MYOF, FAM120C, MORC2, MARCHF8, LRCH4, FBN1, SLC47A1, KANK2, MSANTD2, AHNAK, SRGAP2, KPTN, ATF3, DDX11, ZNF358, SLC35D1, GIMAP5, ARHGEF18, P4HA1, RYK, CD300A, AKT2, PARP16, SERPINB3, ANKRD36B, RRAS, CLK3, EFHD1, PMEPA1, LARS1, SOX5, DDIT4, FZD2, STARD8, SP4, NFKB1, SREK1, KLF2, MOGS, TBXT, GPATCH1, RBM4B, ARHGAP45, FUT9, PHIP, MORC4, TNFRSF10B, KDM5A, EED, CD37, NOSIP, NENF, PSPH, TLN1, ERBIN, ATP5MC2, H2AX, NRIP2, CPM, KLKB1, OIP5, TGM4, CHKA, DOCK5, PRKD2, SLC26A3, WWC2, ITGA10, STOM, CALCOCO1, SLCO4A1, DUSP1, JADE1, SINHCAF, ASCL1, SOCS3, MICA, RPL36, CARS2, CAV1, ZDHHC14, CNNM3, MKLN1, PNISR, RREB1, NME4, SUMO4, NFE2, MAFF, TSPAN14, DDX21, TSPAN1, RBL2, HS1BP3, ADARB2, ZNF665, BFAR, DAXX, LAMA2, PNN, DHRS3, C1QB, NHLRC2, FOXF2, IFNW1, NME3, ACTN4, KLHL2, IRF2, VGLL4, CXCL1, GSDMD, H2AC11, PRKX, CDC42EP3, STAG3, DYNLT1, LAMB2, TYK2, CFHR1, WSCD1, UCKL1, RALGDS, TAGLN, RPE, RSAD1, CPVL, FLCN, PKMYT1, TRMT1, FRAT1, SHC2, ZCCHC8, ISL1, ZFYVE26, DACT1, CNOT6, B3GAT3, MRPL57, NME8, SGSM2, GCC1, MYO15B, DNASE2, TXNIP, PLA1A, TEAD4, ITPKC, TNRC6B, WDR45B, PRPF40A, SIRPA, TUBB6, ACSL5, HDAC4, TNFRSF1A, NOP53, SH2B2, SMC1A, CENPT, NR1H2, ZBTB39, EPX, TM4SF1, NOP2, TOMM7, RPL10, ZFTRAF1, DNAJB1, ATP13A1, SHMT2, POLA1, GAS1, ELAVL1, AUP1, SCAF4, SQSTM1, FOLR3, CEBPB, SF3B2, HMOX1, TECPR2, CSF1R, MRPL48, MECOM, GP1BA, KDM4C, SPIDR, RPS6, TRIM28, INSR, RPS21, VPS54, PRPF38B, ASPHD1, OR10H3, JARID2, IGF2BP3, MAML1, LRP5, TSKU, CD163, HECA, PLXNB1, PELI1, GGA1, KCNMA1, SOX12, SAV1, PHKA2, PCDHGA10, SEPTIN8, CD14, SUPT20H, FOXL2, RUNX1, MEIS2, AKAP8L, ZNF133, ZNF337, COBL, HCRT, RNF220, ABCA8, ANG, NUAK2, KIFC3, VPS72, KAZN, ING1, NBPF12, SLC38A10, CDK10, LRP2, PMEL, TBC1D17, ANGPT2, AQR, PILRB, GID8, SDF2, KDM6A, SMARCC1, WBP1L, PIDD1, SLC30A4, SF3B3, CNKSR1, EBLN2, SERPING1, CPNE1, BIN1, SIRT7, INVS, MYO10, HOXB2, MT1E, HYDIN, HNRNPA3, HSP90AA1, CDR2L, SERPINA5, MFAP3, CD151, RPAP1, VEGFD, PTPRH, FRYL, MYOT, TRABD, SAFB2, FKBP15, ZSCAN32, SMG9, HINFP, ALMS1, SFMBT1, CPQ, BRWD1, PEPD, CYP2J2, BCL6, TLE3, PODNL1, S100A4, UNC5B, GTF2H2C, CAPN15, GJA4, HMHB1, TMEM204, SMG5, RMND5A, FAM13A, ARGLU1, MFGE8, CDH19, MAP3K14, KCNMB4, BACH2, FAN1, SAP30, AKAP3, NEDD4, NEIL1, EI24, OR2H1, GMEB2, ELF1, IL10RB, PTCH2, WNT7A, SLC25A20, HIP1, SERPINB6, PTPN18, H2BC21, RNF24, CCP110, LUC7L3, NOL12, CCN2, SLC43A1, MGA, VPS13D, LIMD1, BAZ1A, NDRG1, TTC31, CIAO3, CLK1, ROCK1, ABCC10, TIMM44, DNAAF5, CLIC2, ZNF799, ZBTB16, CTDSP1, MARK2, IL5, SCRIB, BAG3, ACADVL, EHBP1L1, ARHGEF10, IGF2R, LRRC1, ASXL2, TLE2, EPHX1, IGLL5, CBX5, CEBPD, QDPR, NHERF2, PLOD3, GEM, SGCA, RXRA, ZBTB20, FUBP1, HDAC1, ABTB2, FKBP4, ZNF611, ANKS1A, FCGR2A, MEPE, ATM, PCBP2, YBX3, BATF3, DPF2, MSX1, CENPB, CNOT8, KCNJ2, TCTN1, SH3BP4, ANKRD28, LUC7L, NACC2, SH3BP2, ST14, EMP3, DDX27, SLC35E1, CRELD2, APLP1, FAM53B, TNFRSF1B, HNRNPAB, AMD1, INPP5B, CARD10, GID4, TCL1B, CLEC2B, CABIN1, UCN, DSG1, KLF15, RAB40B, RBM6, CHN2, TULP3, FCGBP, PDE4DIP, NT5C2, CRTAC1, TNFRSF25, PIEZO1, TENT4A, SIRT2, HILPDA, PAK4, APOL5, LHPP, SMAD4, LPAR4, HSPA1L, MAN2C1, ILKAP, INHBB, COASY, NXN, ZNF862, PTOV1, RBM4, ADIPOR2, PTH1R, MT1F, MAN1A1, HAPLN2, TRIM39-RPP21, ZFHX2, TMEM43, GDF3, SLC17A4, KRT85, VPS37C, INTS11, ZAP70, CSRP1, VHL, CEP350, H2AC4, SLC35F2, DPM3, ANKZF1, CNPY3, LALBA, ROM1, HSD17B1, ODF1, LRRC32, APAF1, VKORC1, PTBP3, MINDY1, EFR3B, ZC3HAV1, NUP214, DRAM1, SERPINH1, COMT, P3H4, CD40, ZIC1, SELENOP, IGF1R, APOBEC3C, DIPK1A, KAT2A, SRGN, IKBKB, RAMP1, CCND3, CSF1, MAGEA11, PRELP, CHD7, OR2W1, ANGPTL7, ENTPD7, TNKS2, CSF3R, BCL3, IFT20, HP1BP3, ZSWIM8, MTMR10, E2F6, THOC1, IL22RA1, DDX39A, TCF12, CREBBP, TMEM63A, MALT1, TSR1, GPR45, CCNL2, PLG, HYI, CAPN10, EIF2B4, ZNF302, HAUS4, ELF2, ZFC3H1, H1-2, KDM2A, XRCC2, YJU2, LBR, EMP2, ZNF573, ADGRE3, LRCH3, OR12D3, PXDC1, LRRC8D, BARD1, MMP8, KRCC1, NACA, EIF3K, INPP5D, MERTK, APBA3, PHF2, ZNF143, PIK3CD, GPR25, NOMO3, MT1X, MXD4, MYO9B, PGGHG, PLAGL2, SERTAD3, LBP, CDC25B, PNPLA6, GAS2, ATP6V0E1, MCM5, ATXN7, KIAA0040, METTL25B, GCN1, SGF29, GPM6B, DCLRE1C, JMJD6, ATP8B1, ARAP1, GADD45G, STAT5A, AFF1, PNRC1, LPAR1, OFD1, KHDC4, NXF2, NCAPD2, MVB12B, GJC2, ZCCHC24, CNMD, SLC5A6, CCDC121, MFNG, SZRD1, CDK19, MPST, BCCIP, ZNF224, CDK5RAP3, IL4R, RAB20, NAP1L4, STYXL1, UNG, CACFD1, SLC17A3, POLG2, TLR5, NXT1, TLE1, PDLIM1, ICAM2, FBXW4, FBRS, MAP3K8, DNMT1, ZNF146, FAM193B, SAMHD1, CDKN2C, ARHGEF1, ST3GAL4, SETD2, GDNF, FAM107A, NUDT9, TYRO3, ZMIZ2, TMEM39A, LTBP3
Column: pgen.1004173.s003.xls-PD-UPREGULATED

Paper: PMC3930576 (part 1 of 9)
